Paper: PMC2198940
Gene lists read by software from the paper's tables and supplementary files (Rummagene). Names were converted to human gene symbols, whatever the organism studied; row order is not kept.

Column: pone.0001487.s006.xls-CJsb_Table_SI2-Unnamed_2
Caption: than the number of human genes for protein kinases (518 genes; Tables 1 and **S1**)  List of the predicted H. sapiens E3s.(0.16 MB XLS)  Click here for additional data file
Genes (586): FBXO34 ZBTB38 FBXW4 SKP2 TRIM39 KCND3 RFFL SHPRH FBXL14 ZBTB7B RNF169 KLHL24 KCTD3 ASB3 RLIM LZTR1 KDM2A SPSB4 FBXO36 ZBTB7A HERC5 KLHL12 ZFAND4 RNF170 ZBTB1 FBXO3 ASB2 IVNS1ABP KCNB1 CBLL1 KCNA4 SPSB2 TRIM59 KEAP1 RNF151 CBLC RHOBTB3 RNF41 BTBD9 GAN VPS8 BMI1 MGRN1 SOCS6 ZNRF3 TRIM35 ZBTB46 HIC1 RNF168 ASB5 FBXL5 KCNV1 ZFPL1 RNF11 ABTB2 TRIM51 RNF138 TRAF5 TRIM22 TRIM60 ZBTB18 KLHL10 ZBTB24 ZBTB14 TRIM65 KBTBD4 FBXO41 KCNB2 FBXL18 RNF6 HECTD1 PCGF1 TRIM75 RBCK1 KLHL6 TRIM15 SMURF1 RNF19A RBBP6 MUL1 TRIML1 NACC2 RNF208 TRIM58 SPSB3 NFXL1 BIRC7 ZBTB21 LTN1 KCNA3 NOSIP RNF144B FBXL7 ASB15 TRIM37 CGRRF1 FBXO17 TRIM46 KCTD16 FBXO24 UBE3A UBE4B HERC4 KLHL40 KCNC4 TRIM73 MEX3D SHKBP1 FBXO8 KCNA7 FBXL6 KLHL42 MAP3K1 RNF113B RNF187 ASB9 ARIH1 SOCS1 KLHL3 RFPL4A SOCS2 MNAT1 TRIM74 ANKIB1 MSL2 KCTD2 NHLRC1 RCHY1 BTRC KCTD12 RNF24 RNF207 KCNA10 WWP2 XIAP ZBTB26 ASB10 CNOT4 RNF111 KLHL11 ZBTB8A TRIM67 HERC1 PPIL2 ZBTB43 TRIM45 FBXO21 RNF216 KCNA2 ASB6 TRIM49 FBXO44 AREL1 BTBD10 ZBTB49 KLHL36 TRIM62 TRIM3 BARD1 RNF114 ABTB3 CCNB1IP1 ZBTB3 LGALS3BP KCNA5 LRSAM1 RING1 FBXL15 KCNRG RNF128 TRIM24 MYNN ZBTB32 BIRC3 TRIM6 BTBD8 ZFAND3 PJA2 ARK2C ASB16 TRIM27 RFPL3 FBXW2 KBTBD2 ABTB1 SIAH2 KLHL18 WSB1 SOCS7 MARCHF10 RAG1 ZBTB25 RNF7 KLHL8 KCNA6 HERC3 RNF40 PCGF3 FBXO38 KCNC3 KCTD8 ASB13 KCTD17 ZBTB20 TRIM13 ARIH2 FBXO16 KBTBD3 RNF44 TRIM72 NEURL2 BTBD3 PEX10 KLHL27 KCTD6 RNF183 KLHL32 CBL NACC1 KLHL20 KCNC1 KCTD4 MID1 PHF7 FBXO25 KCTD1 KLHL25 KLHL1 UBE4A ZBTB6 TRIM26 UNK RCBTB1 RAD18 TRIM33 FBXL4 RNF214 ITCH RNF19B TRIM38 KCNS3 MEX3C ZBTB39 RNF180 RNF181 RNF14 RNF149 HERC6 HECW1 SYVN1 STUB1 RNF185 ZBTB41 FBXL2 LONRF1 BFAR FBXL13 ZBTB35 KLHL41 ASB4 ZBTB5 BTBD6 FBXO5 TTC3 ZBTB22 SPOP RNF43 RNF13 KLHL26 OBI1 OTUD7B KCNA1 TRAF2 FBXL16 ZFAND6 KCTD14 FBXW5 ASB7 KCTD9 UHRF1 RNF215 RHOBTB2 FBXO4 TRIM41 FBXO28 CISH ZBTB37 PATZ1 KCTD20 HECTD2 AMFR BTBD7 KCNG3 COP1 LNX2 RNF123 ZBTB9 FBXO6 MDM4 SIAH1 MEX3B FBXO10 NEURL3 FBXO22 KBTBD11 KLHL15 DZIP3 IBTK SOCS5 UBR1 RNF122 RFPL4B TRIM40 PDZRN4 SH3RF1 PJA1 FBXO7 RNF34 KLHL28 UBR4 ANAPC11 TRIM68 KLHL13 DTX3 FBH1 RNF145 ZBTB40 TNFAIP1 RNF39 TRIP12 RAPSN RNF186 CBLB RABGEF1 RNF38 RNF8 BTBD1 RNF31 TRAF7 UBE3B SH3RF2 PEX12 TRIM7 KLHL21 TRIM61 KLHL30 WDSUB1 RNF150 KCND1 TRIM25 G2E3 CBLL2 PRPF19 RNF26 RNF167 KLHL9 CHFR VPS18 FBXO27 BIRC2 RFWD3 RNF113A SF3B3 ZBTB16 ZBTB33 BRCA1 LNX1 FBXO9 RSPRY1 RNF213 ARMC5 PRKN TRIM42 TRIM69 OTUD7A RAB40A KLHL14 RFPL1 RNF112 TRIM23 TRIM50 SOCS4 KLHL4 FBXL12 ASB17 PCGF2 HERC2 ASB14 FBXW11 HECTD3 RAB40B KBTBD8 TRIM54 ASB8 RNF103 MIB2 UHRF2 MKRN1 ZNF598 NEDD4L RC3H1 FBXO40 TRAF4 DTX2 TRIM55 ZBTB44 TRIM32 RNF135 SLX4 FBXW8 TRAF6 TRIM17 TRIM9 FBXO33 RNF121 VPS41 FBXO45 RNF130 NEDD4 SOCS3 RNF133 RNF144A DTX1 FBXL3 TRIM34 HLTF WWP1 TOPORS BRAP CPSF1 BCL6 ZNRF1 KLHL29 RNF139 RNF17 ZBTB12 SPSB1 GTF2H2 KCNG1 KLHL7 UBOX5 CCNF TRIM4 ASB11 RNF25 RCBTB2 RNF182 RNF166 RNF4 ZBTB45 IRF2BPL KDM2B MEX3A RAB40C NSMCE1 PEX2 RNF175 KLHL5 BCL6B OSTM1 SMURF2 ZFAND5 ZBTB7C RNF20 UBR3 RNF141 TRIM56 RNF217 HUWE1 RC3H2 FBXO30 TRAF3 RNF220 MYCBP2 DTX4 KLHL22 KCTD13 KCTD15 GMCL1 ZBTB4 FBXO46 UBE3C RNF152 TULP4 FBXO15 CCIN ASB18 TRIM5 ZBTB11 MKRN3 BTBD2 FBXO32 ENC1 KCTD5 TRIM48 ZBTB2 RNF10 HIC2 FBXL20 RNF126 ZBTB10 TRIM52 ZSWIM2 PCGF5 HECW2 FBXO2 TRIM21 TRIM2 KCNS1 FBXW7 TRIM10 KBTBD12 KLHL34 KCND2 TRIM36 NSD2 WSB2 KLHL31 NFX1 TRIM11 ZNRF2 TRIM31 TRIM63 TRIM8 LONRF3 PDZRN3 VPS11 DCST1 UBR5 ANKFY1 UBR2 FBXO11 UNKL HACE1 TNFAIP3 FBXO42 RNF212 PCGF6 DDB1 DTX3L KLHL17 BACH2 MIB1 PML RNF2 FANCL ZNRF4 KCNC2 FBXO31 KCTD21 TRIM43 FBXL8 KCTD7 RNF157 MKRN2 RHOBTB1 BACH1 RBX1 RNF125 DPF1 LONRF2 TRIM28 KBTBD6 NEURL1 KCNS2 RNF148 VHL MYLIP GZF1 KLHL23 KLHL38 RNF115 KBTBD7 ELOA MDM2 TRIM64 RNF32 MID2 KCTD10 TRIM47 ATRX TRAIP ZBTB17 ZBTB48 RNF5 RNF146
